Source: Rummagene, which extracts columns of genes from supplementary tables. Genes are given as human symbols even where the study used another organism, and not in the table's order.

Genes (14): CCL21 CD274 CD4 CD68 CD8A CR2 CXCL13 FCER2 FOXP3 IDO1 LTA LTB LTBR SDC1
Column: CAS-116-1464-s001.pdf-0-antibody

Paper: PMC12044655
